Paper: PMC6378369
Gene lists read by software from the paper's tables and supplementary files (Rummagene). Names were converted to human gene symbols, whatever the organism studied; row order is not kept.

Column: v1.xml-TABLE_1-HGNC_Gene_Symbol
Genes (10): TGFBR1, FBN1, MYH11, COL3A1, PRKG1, MYLK, SMAD3, TGFB2, ACTA2, LOX

Column: v1.xml-TABLE_2-Gene
Genes (11): MYLK, FBN1, COL3A1, CCL4, TGFBR2, MYH11, TGFBR1, SMAD3, LOX, TGFB2, PRKG1
